Paper: PMC3164642
Gene lists read by software from the paper's tables and supplementary files (Rummagene). Names were converted to human gene symbols, whatever the organism studied; row order is not kept.

Column: ppat.1002213.s010.xls-Sheet1-Unnamed_3
Caption: up-regulated and 42 down-regulated genes; they are listed grouped into biological categories in Supplemental **Table S8**  Common significantly changed genes in treated and untreated patients. A gene whose expression was not significantly different in the HAND versus ART comparison (p>0.05) was considered similarly dysregulated in both groups of patients relative to uninfected subjects. FC: Fold-change, pv: t-test p-value.(XLS)  Click here for additional data file
Genes (84): ADPGK AGFG1 ANKRD36B ANOS1 ANP32B APC AZGP1 BCAS1 BOD1 CCDC88A CCN1 CR1 CXCL2 CYRIB DCN DEPP1 DNALI1 EEF1A1 EIF5B ESCO1 FAM81B FOXO4 GOLGA8B GPNMB HCLS1 HERC5 HERC6 HIPK2 HLA-DQB1 HSP90B1 IFI44 IFI44L IFIT1 KIF21A KLF6 MAP4 MBP MOBP MUC8 MX1 MYT1 NET1 NR2F2 OAS1 PAQR6 PARP14 PCNA PDE4DIP PDS5A PGPEP1 PKP4 PLAAT3 PLSCR1 PSMB3 RAB3IP RAB40B RBBP6 RBMXL1 RFTN1 RNPC3 RSAD1 RSAD2 SEMA3G SET SH3PXD2A SLC39A14 SLC6A15 STAT1 SURF4 TGFB2 TGFB3 TIFA TKT TMEM33 TNFAIP2 TPST1 TRAK2 TSR2 UGCG WNK1 WNT5A ZFP36 ZNF423 ZNF468

Column: ppat.1002213.s005.xls-Sheet1-Unnamed_3
Caption: accompanying statistics for HAND, ART, and ARTa are provided in Supplementary Tables S2 and **S3**  Gene changes in treated HAND. The Table shows a complete list of significantly changed transcripts and genes in brain tissues from treated HAND patients compared to HIV-1 negative controls. FC: Fold-change, pv: t-test p-value.(XLS)  Click here for additional data file
Genes (240): ABO ACVR1C ADPGK AFG3L2 AGFG1 AGPAT1 AIF1L AKAP13 AMFR AMIGO2 AMZ2 ANKRD12 ANKRD36B ANKS1B ANOS1 ANP32A ANP32B APC AQP3 ARAF ARPC1A ARSB AZGP1 B2M BCAS1 BCKDHB BHLHE40 BOD1 BPTF BRD10 BTBD3 C17orf75 C1QBP C6orf62 CASP1 CBX5 CCDC7 CCDC88A CCN1 CD24 CDC42BPA CERS6 CHD9 COL20A1 CR1 CRYZ CUL2 CWC27 CX3CR1 CXCL1 CXCL2 CYRIB DCN DDX6 DEPP1 DIP2C DLG1 DNALI1 DPH3 DTX3L DUSP5 DYNLT5 EEA1 EEF1A1 EEF1D EEF1E1 EFHB EIF5B EPSTI1 ESCO1 ESF1 FAM167A FAM81B FDX1 FEZ1 FMN2 FOXO4 FXR1 FZD7 GLOD4 GOLGA8B GPI GPNMB H6PD HCLS1 HERC5 HERC6 HILPDA HINT3 HIPK2 HLA-B HLA-DQA1 HLA-DQB1 HNRNPM HSP90B1 IFI44 IFI44L IFIT1 IFIT3 IRF9 IRS2 KIF21A KIF5B KLF6 LACC1 LCP2 LRRC34 LRRC3B LSG1 LYN MACROH2A1 MAFB MAGOH MAP1B MAP4 MBP MIS18BP1 MKX MOBP MRPL13 MTIF3 MUC8 MX1 MYT1 NANOS1 NAP1L1 NET1 NFIX NIPAL3 NIPSNAP3B NME7 NOTCH3 NR2F2 NSUN6 OAS1 OSBPL5 PAQR6 PARP14 PARP9 PCNA PDE1A PDE4DIP PDS5A PFKP PGPEP1 PKP4 PLAAT3 PLCH1 PLSCR1 PPAT PPIG PPM1H PRKCA PRPF40A PSMB3 PTGER3 PURA PXYLP1 RAB3IP RAB40B RBBP6 RBM8A RBMXL1 RCHY1 RECQL5 RFTN1 RGS3 RNPC3 RPL27A RPL29 RPS21 RPS29 RRP8 RSAD1 RSAD2 S100A7A SCAF11 SEMA3G SERINC3 SET SETD3 SH3PXD2A SHPRH SHQ1 SHROOM4 SKA2 SLC20A2 SLC2A5 SLC39A14 SLC6A15 SLC7A2 SMAD6 SMC3 SNX6 SOAT1 SP100 SPATA18 SSU72 STAT1 STMN4 SURF4 TAC4 TBXA2R TCAP TGFB2 TGFB3 THSD4 TIFA TKT TLE4 TMEM237 TMEM33 TMF1 TMT1A TNFAIP2 TOP1 TP53INP2 TPBG TPST1 TRAK2 TRIM4 TRIM52 TSR2 UBA52 UBE2I UGCG USP6 VAPB WDFY1 WNK1 WNT5A XAF1 ZBTB47 ZC3H12D ZFP36 ZNF397 ZNF423 ZNF468 ZNF587 ZNF830

Column: ppat.1002213.s005.xls-Sheet1-Unnamed_13
Genes (98): AGPAT1 AIF1L AKAP13 ANKRD36B ANP32A ANP32B APC AQP3 ARPC1A BCAS1 BCO2 BPTF C19orf18 CCDC7 CCDC88A CHD9 COL20A1 CR1 CWC27 CX3CR1 CXCL1 DCN DHFR DIP2C DUSP5 DYNLT5 EEA1 EEF1A1 EEF1D EIF4B EIF5B EPSTI1 ESCO1 ESF1 FAM167A FGF1 GABRA2 GPBP1L1 H2AC18 H2AC8 HIPK2 HLA-DQA1 HMGB1 IFI44L IFIT1 KIF21A LPP MACROH2A1 MAP4 MIS18BP1 MOBP MTIF3 MX1 NAP1L1 NEK7 NET1 NFIX NIPSNAP3B NR2F2 PDE1A PKP4 PLAAT3 PPAT PPM1H RAB3IP RAB40B RAPH1 RECQL5 RGS3 RPL27A RPL29 RPS2 RPS21 RPS29 RSAD2 SAMD4A SERINC3 SET SETD3 SKA2 SMAD6 SNX6 SP100 STMN4 TAC4 TGFB2 TGFB3 THEM4 TP53INP2 TPBG TRAK2 UBA52 WDR43 WNK1 XAF1 ZBTB47 ZCRB1 ZNF423

Column: ppat.1002213.s008.xls-UP_ART-Unnamed_3
Caption: value of 0.05; the complete list these differentially expressed transcripts is shown in Supplementary **Table S6**  Direct comparison of ART and HAND gene expression datasets. The Table shows significantly changed transcripts and genes derived by direct comparison of RMA values from complete ART and HAND microarray datasets, without prior normalization to HIV-1 negative controls. Also shown are expression values for the same genes in ART vs. HIV-1 negative control. Separate tabs for up- and down-regulated genes.(XLS)  Click here for additional data file
Genes (663): AACS AAK1 ABLIM2 ACSL6 ACTR3B ADAM23 ADARB1 ADCY1 ADGRF5 ADGRL1 ADGRL3 ADRB1 ADTRP AFAP1L2 AGAP2 AKAP12 AKR1C1 AKR1C2 ALDOC AMIGO1 AMPH ANKH ANO3 ANO5 ANXA3 ANXA6 AP3B2 APC APOLD1 ARHGAP32 ARHGEF9 ARK2C ARPC5L ARPP21 ART3 ASPNAT ATAD1 ATCAY ATP1A3 ATP2B1 ATP2B2 ATP2B3 ATP6V1G2 ATP8A2 ATPAF1 ATRNL1 B4GALT6 BAIAP2 BASP1 BCL11A BCL11B BCLAF1 BEX1 BEX2 BEX5 BHLHE40 BMERB1 BMPER BSN BTNL9 C1orf115 C1orf21 CA10 CA11 CABP1 CACNA1B CACNA1E CACNA2D3 CACNB2 CACNB3 CACNG3 CADPS CADPS2 CALB1 CALM3 CAMK1D CAMK2A CAMK2B CAMK2G CAMK2N2 CAMK4 CAMKV CAP2 CARMIL1 CBLN2 CBLN4 CCDC3 CCK CD226 CDC42 CDH10 CDH18 CDK14 CDK5R1 CDK5R2 CDKL5 CDO1 CDS1 CELF2 CELF3 CELF4 CELF5 CERS6 CHD5 CHGA CHGB CHL1 CHML CHN1 CHRM3 CIBAR1 CIT CITED2 CLDN10 CNKSR2 CNNM1 CNR1 CNST CNTN1 CNTNAP1 CNTNAP2 COBLL1 CPE CPLX1 CPLX2 CPNE4 CREG2 CRMP1 CRYM CSMD1 CTNNA2 CTXN1 CTXN3 CUX2 CXCL14 CYB561 CYFIP2 CYP46A1 CYP4X1 CYRIA DAB1 DACH2 DCLK1 DDN DDX25 DGKB DIRAS2 DKK3 DLG3 DLG4 DLGAP1 DLGAP2 DLX1 DLX2 DMTN DNM1 DPP10 DPP6 DPY19L2 DZIP1 EDN1 EFNA5 EFNB3 EGR3 EIF5A2 ELAPOR1 ELAVL2 ELAVL4 ELK1 ELMOD1 ELOVL4 ENC1 EPAS1 EPB41L4B EPDR1 EPHA3 EPHA4 EPHA7 EPHB6 EPHX4 ERICH3 ESRRG ETNPPL FABP3 FAM153A FAM234B FARP1 FAT3 FBXL16 FBXO41 FBXW7 FEZF2 FGF13 FHL1 FKBP1B FKBP3 FLRT2 FLRT3 FLT1 FMN2 FOXG1 FRMPD4 FRY FSTL5 FUT1 FXYD6 FZD3 GABBR1 GABBR2 GABRA1 GABRA2 GABRA5 GABRB1 GABRB3 GABRD GABRG2 GAD1 GAD2 GALNT17 GAP43 GDA GFOD1 GJB6 GLB1L3 GLRB GLS GLS2 GNB5 GNG11 GNG2 GNG3 GOLGA1 GOLGA8B GPI GPM6A GPR158 GPR22 GPR85 GRAMD1B GRIA1 GRIA2 GRIA3 GRIA4 GRIK2 GRIN3A GRK3 GRM1 GRM5 GRM7 GUCY1B1 GULP1 HAPLN4 HBA1 HBA2 HBB HCN1 HEY1 HIF3A HLF HMGCLL1 HMGCR HNRNPA0 HOMER1 HPCA HPCAL4 HS2ST1 HS6ST2 HS6ST3 HTR2A HUWE1 IDS IGSF10 IGSF3 INA IPCEF1 IRS1 ITPR1 JAKMIP1 JCAD JPH3 JPH4 KALRN KCNA2 KCNAB2 KCNC4 KCND2 KCNIP2 KCNIP4 KCNJ4 KCNK1 KCNMA1 KCNQ2 KCNS1 KCNT2 KCNV1 KCTD1 KIAA0319 KIAA0513 KIAA1217 KIAA1549L KIF3C KIF5A KIT KLF12 KLHL29 KLK7 KRT222 L1CAM LAMB1 LAMP5 LDB2 LGI1 LHX2 LMO3 LMO4 LNX1 LRATD1 LRFN5 LRP8 LRRC7 LRRFIP1 LRRN3 LRRTM4 LUZP1 LZTS1 MACROD2 MAD2L1 MAGEE1 MAL2 MAP2 MAP3K9 MAP4 MAPK11 MCF2 MCTP1 MDH2 MECOM MEF2C MGLL MICAL2 MKX MLLT11 MOAP1 MORN1 MPPE1 MPPED1 MPPED2 MRAP2 MRTFB MXRA7 MYH10 MYO1B MYRIP MYT1L NAALAD2 NAP1L2 NAP1L5 NAPB NBL1 NCALD NCDN NCEH1 NCS1 NDRG4 NDUFAF4 NECAB2 NEDD4L NEFH NEFL NEFM NEGR1 NELFA NELL1 NELL2 NEUROD2 NGEF NHS NIPAL2 NMNAT2 NNAT NPAS2 NPTX1 NPY NPY1R NR2F1 NREP NRGN NRN1 NRSN1 NRXN1 NSF NSG1 NSG2 NTN4 NTRK2 NUDT11 NXPH1 OLA1 OLFM1 OLFM3 OPCML OPN3 OSBPL10 OSBPL3 PACSIN1 PAK1 PAK3 PAK5 PAK6 PANK1 PANX2 PARM1 PARP8 PARVA PCDH8 PCLO PCP4 PCP4L1 PCSK1 PCSK2 PDE1A PDE4A PDP1 PDZD4 PDZRN3 PEG3 PELI3 PGBD5 PGM2L1 PHLDB2 PHYHIP PIK3R1 PIK3R3 PIP5K1C PITPNM3 PKIA PLCB1 PLCB4 PLCH1 PLCL2 PLEKHA6 PLK2 PLPPR4 PNKD PNMA2 PNMA6A PPFIA4 PPP1R14C PPP1R1A PPP1R1B PPP3CA PPP3CB PPP3R1 PPP4R4 PRDM16 PRICKLE1 PRKAR1B PRKAR2B PRKCB PRKCE PRKCG PRRT2 PRRT3 PRXL2A PSD PTER PTK2B PTPN5 PTPRN PTPRN2 R3HDM1 RAB12 RAB15 RAB3A RAB40C RAB6B RAB9B RALGPS2 RAP1GAP RAPGEF4 RAPGEFL1 RASD1 RASD2 RASGRP1 RASL11B RBFOX1 RBM24 RBMS3 REEP1 RFK RGS4 RGS5 RGS7 RGS7BP RHBDD2 RIDA RIMBP2 RIMS1 RIMS2 RIMS3 RIPOR2 RIT2 RNF175 ROBO2 RORB RPH3A RPL41 RPRML RSPO2 RSRP1 RTN1 RUNDC3A RUNDC3B RUNX1T1 RUSC1 RYR2 SATB2 SCG3 SCN1A SCN2A SCN2B SCN3A SCN3B SCN4B SCN8A SEMA3E SERGEF SEZ6L SH2D5 SH3GL2 SHANK2 SHISAL1 SLC12A5 SLC16A14 SLC17A7 SLC1A1 SLC1A2 SLC25A27 SLC25A36 SLC25A4 SLC2A13 SLC35F1 SLC39A10 SLC4A4 SLC60A1 SLC8A3 SLITRK4 SLITRK5 SMIM43 SNAP25 SNAP91 SNCB SNN SNPH SNRPN SORBS2 SORCS1 SOX1 SPOCK2 SPRY1 SPTAN1 SRD5A1 SRGAP3 SRRM4 SST SSTR1 SSTR2 SSX2IP ST6GAL2 ST6GALNAC5 ST8SIA3 STARD4 STAT4 STEAP2 STMN2 STMN3 STRBP STS STUM STX1A STXBP1 STXBP5L SUB1 SULT4A1 SUSD4 SUSD5 SV2A SV2B SV2C SVOP SYN1 SYN2 SYNE1 SYNGR1 SYNGR3 SYNPO SYNPR SYNRG SYP SYT1 SYT13 SYT4 SYT7 SYTL2 SYTL5 TAC1 TACC2 TAF4B TAFA1 TAFA2 TAGLN3 TBC1D9 TDRD9 TDRP TENM2 TESPA1 THEMIS THRB THY1 TMEM151B TMEM35A TMX4 TNPO2 TOLLIP TOX TPBG TPM3 TRHDE TRIB2 TRIM37 TSHZ3 TSPAN13 TSPAN7 TSPOAP1 TSPYL1 TSPYL2 TTC39B TTC39C TTC9 TTC9B TUBA4A TUSC3 UNC13A UNC13C UNC5A UNC5D VIP VIPR1 VSNL1 VSTM2A VSTM2L VWF WIF1 WNK2 XK YWHAH ZBTB25 ZDHHC23 ZFPM2 ZMAT4 ZNF385B ZNF697 ZNF718

Column: ppat.1002213.s008.xls-DOWN_ART-Unnamed_3
Genes (269): ABCA6 ABCG1 ABHD12 ADA2 AGO2 ALOX5 ALOX5AP AMPD3 AP1S2 AP3S2 APOC1 APOC2 APOL6 ARHGAP22 ARHGDIB ARMCX6 ATF4 ATG7 ATP6V0E1 B2M B3GAT3 B3GNT5 B4GALT1 BHLHE41 BOK BTK BTN3A1 BTN3A2 BTN3A3 C10orf90 C1QA C1QB C1QC C1orf162 C3AR1 CALR CAPN3 CASP1 CCNY CCR1 CD300A CD300LF CD53 CD74 CD86 CLEC7A CLN8 CNDP1 CNPPD1 CORO1C CRTC3 CSF2RB CTSB CTSC CTSS CTSZ CXCL16 CYP27A1 DCLK1 DDIT3 DIP2C DNM3 DOCK8 DOK3 DTX3L EEF1D EPSTI1 ERAP2 FAM111A FCER1G FCGR2A FGR FNTA FNTB FRMD8 FSCN1 GALNT15 GBP2 GBP3 GIMAP2 GLIPR2 GM2A GNG7 GPATCH2L GPX1 GSPT1 H4C8 H6PD HAVCR2 HLA-A HLA-B HLA-C HLA-DMA HLA-DPA1 HLA-DPB1 HLA-DRB1 HLA-DRB4 HLA-E HLA-F HLA-G HMOX1 HOXD3 HTATIP2 IFI16 IFI30 IFIH1 IFIT2 IFNGR1 IL10RA IL12RB1 IRF8 IRF9 ISG15 ITGAL ITGAM ITGAX JMJD6 KCNMB4 LAIR1 LAPTM5 LBR LGALS3BP LHFPL2 LILRA2 LILRB1 LIMS1 LMNA LPAR5 LRP2 LY96 LYN MAFB MAN2A1 MAP2K3 MAPKAPK2 MCUB MICB MMP19 MMP2 MNDA MOB1A MRPS9 MS4A14 MS4A4A MS4A6A MS4A7 MTHFD2 MX2 NADK NAIP NCKAP5 NGFR NIBAN1 NLRC5 NMI NPC2 NUPR1 OASL PAG1 PARP12 PARP14 PARP9 PARVG PDGFA PDIA4 PIK3AP1 PLA2G7 PLXND1 PMP2 PPP1R14A PRCD PRKACB PRUNE2 PSMB8 PSME2 PTAFR PTBP1 PTGER4 PTGS1 PTPN6 PTPRH RAB8A RABGAP1L RAC2 RGS3 RNASE6 RNF130 RNF213 ROMO1 RPL12 RPL29 RPS6KA1 RRBP1 RTP4 RUBCNL RUNX1 S100A11 SAMD9 SAMD9L SAMSN1 SASH3 SCIN SEL1L SEMA3B SERPINA1 SERPINA3 SERPINB1 SF1 SFXN3 SH3BP4 SHMT2 SIAH1 SIGLEC1 SLA SLAMF8 SLC35D2 SLC44A1 SLC4A5 SLC7A7 SLC9A9 SNX20 SOAT1 SORT1 SP100 SP110 SPSB1 SSH2 ST18 STMN4 SYNE3 SYNGR2 TAP1 TCF3 TES TFEC THBS2 TICAM2 TJAP1 TLDC2 TLE4 TLR7 TMBIM4 TMC6 TMEM140 TMEM273 TMEM52B TNFRSF1A TNFRSF1B TNFRSF21 TNFSF13B TOMM40 TPP1 TRIM69 TXLNA TYROBP UAP1L1 UCP2 VAMP8 VAT1 VSIG4 WDR37 WDR73 XAF1 ZBTB20 ZC3HAV1 ZNF488 ZNF592 ZNF708 ZNF710

Column: ppat.1002213.s004.xls-Sheet1-Unnamed_3
Caption: FC values and accompanying statistics for HAND, ART, and ARTa are provided in Supplementary **Tables S2**  Gene changes in untreated HAND. The Table shows a complete list of significantly changed transcripts and genes in brain tissues from untreated HAND patients compared to HIV-1 negative controls. FC: Fold-change, pv: t-test p-value.(XLS)  Click here for additional data file
Genes (908): ABCA1 ABCC1 ABCE1 ABCG1 ABHD3 ABI3BP ACSL1 ACTB ACTG1 ACTL6A ACTR2 ADA2 ADM ADORA3 ADPGK ADRB2 AEBP1 AFF1 AFTPH AGFG1 AGO2 AHR AIF1 ALDH3A2 ALMS1 ALOX5 ALOX5AP ALPK1 AMD1 AMY2B ANGPT1 ANKFY1 ANKRD10 ANO4 ANO6 ANOS1 ANXA1 ANXA2 ANXA5 ANXA8 APLNR APOBEC3G APOC1 APOC2 APOL2 APOL6 APPBP2 AQP1 ARFGAP3 ARFIP1 ARHGAP17 ARHGAP18 ARHGAP30 ARHGDIB ARID5B ARPC3 ARPC4 ASAH1 ASXL2 ATF4 ATG13 ATG7 ATP11A ATP13A3 ATP6AP1 ATP6V0E1 ATRAID AZGP1 B2M B3GAT1 B3GAT3 B3GNT5 B4GALT1 BACE2 BANF1 BAZ1A BBOX1 BCL2A1 BCL6 BHLHE41 BIRC2 BIRC3 BIRC6 BLOC1S1 BMP2K BNIP2 BOD1 BST2 BTF3L4 BTG1 BTG2 BTK BTN3A1 BTN3A2 BTN3A3 C10orf90 C11orf71 C1GALT1 C1QA C1QB C1QC C1S C1orf162 C1orf174 C3AR1 C4A C5AR1 C5orf15 CA2 CALCOCO2 CALM1 CALM2 CALR CAPG CAPN3 CAPS CARD8 CARS1 CASP1 CASP7 CAST CBR1 CCL2 CCL8 CCN1 CCNA2 CCNK CCPG1 CCR1 CCT3 CCT7 CD14 CD163 CD2AP CD300A CD300LF CD44 CD47 CD53 CD63 CD69 CD74 CD86 CD9 CD99 CDC42EP1 CEBPB CEP55 CERCAM CERS2 CFAP43 CFAP95 CFDP1 CFI CH25H CHD9 CHM CHN2 CHSY1 CIAO2A CKLF CLCA2 CLCA4 CLDN23 CLEC2B CLEC7A CLIC1 CLIP4 CLK1 CLMN CLU CMTM3 CMTM7 CNDP1 CNOT2 CNTNAP4 COG5 COTL1 CP CPOX CPVL CR1 CRB1 CRISPLD1 CROCC CRTAP CSF1R CSF2RB CSNK1A1 CSPP1 CSRP1 CSTA CSTB CTBS CTNNA1 CTSB CTSC CTSD CTSL CTSS CTSZ CTTNBP2NL CXCL16 CXCL2 CXCR4 CYBB CYBRD1 CYP27A1 CYRIB CYTIP DAB2 DBR1 DCLK1 DDB2 DDIT3 DDR1 DDR2 DDX59 DENND4A DEPP1 DERL2 DHX15 DIP2C DIPK1A DISP1 DNAJB11 DNALI1 DNM3 DOCK5 DOCK8 DOK3 DPYD DRAM2 DSE DTNA DTX3L DUSP1 DYNLT1 EAPP ECM2 EED EEIG1 EFEMP1 EFHD1 EFNA1 EIF1 EIF1AY EIF3D EIF4A1 EIF6 ELF1 ELF2 ELL2 ELMO1 ELOVL1 EMP1 ENAH ENO1 EPCIP EPSTI1 ERAP1 ERAP2 ERO1A ERP44 ESCO1 ETV5 EVI2B F11R F3 FAABTP FAM111A FAM162A FAM20C FAM221A FAM222A FAM76B FAM81B FAM91A1 FANCF FAS FBXO7 FBXO8 FCER1G FCGBP FCGR1A FCGR2A FCGR2B FCGR3B FCHO2 FEZ1 FGD2 FGL2 FNBP4 FNDC3B FNIP1 FNTB FOS FOSL2 FPR1 FRMD5 FRMD8 FSCN1 FTL FYB1 FZD5 GADD45A GALNT10 GALNT15 GALNT7 GAPDH GBE1 GBP1 GBP2 GBP3 GEMIN8 GIMAP2 GIMAP4 GK5 GLIS3 GLRX GLS GLT8D1 GM2A GNAI3 GNS GOPC GPAT4 GPNMB GPR183 GPR65 GPX1 GPX3 GSDME GSN GSTO1 GSTP1 GYG2 H3-3B HACD4 HAVCR2 HCLS1 HERC5 HERC6 HERPUD1 HEXB HHATL HK2 HLA-A HLA-B HLA-C HLA-DMA HLA-DMB HLA-DOA HLA-DPA1 HLA-DPB1 HLA-DQA1 HLA-DQB1 HLA-DRA HLA-DRB1 HLA-DRB4 HLA-E HLA-F HLA-G HMOX1 HNMT HOXD3 HPS3 HSP90B1 HSPA5 HTATIP2 HYPK IARS1 IER3 IFI16 IFI30 IFI44 IFI44L IFI6 IFIH1 IFIT1 IFIT2 IFIT3 IFIT5 IFITM1 IFITM3 IFNGR1 IFNGR2 IFNLR1 IGF2R IKZF1 IL10RA IL10RB IL12RB1 IL13RA1 IL18 INTS10 IP6K3 IRAK2 IRF2 IRF2BP2 IRF7 IRF8 IRF9 ISG15 ITGAL ITGAM ITGAX ITGB2 ITGB4 ITGB5 ITPKB ITPR2 IVNS1ABP JMJD6 KAT7 KCNJ10 KCNMB4 KCTD7 KDM3A KDM6A KLF3 KLF6 KLHL21 KLHL32 KLK6 L3MBTL4 LAIR1 LAMP1 LAMTOR3 LAP3 LAPTM5 LARP4 LARP6 LARS1 LAT2 LATS2 LBR LCP1 LCP2 LDLRAD4 LGALS3 LGALS3BP LHFPL2 LILRA2 LILRB1 LIMS1 LITAF LMO2 LPAR5 LPAR6 LPXN LRIF1 LRIG1 LRP10 LRRC1 LRRFIP1 LST1 LTBP1 LTV1 LY86 LY96 LYN LYPLAL1 M6PR MAFB MAFF MAG MAN1C1 MAN2A1 MANF MAOB MAP3K2 MAP3K20 MAP3K7 MAT2A MATN2 MBNL1 MCL1 MCPH1 MCUB MEF2A MEF2B MEGF10 MEST METTL18 MFAP3L MGST1 MICB MITD1 MKLN1 MLLT10 MOB1A MOG MRPS18B MS4A14 MS4A4A MS4A6A MS4A7 MSANTD2 MSN MTHFD2 MTUS1 MVB12A MX1 MX2 MYD88 MYLK MYO6 MYOF NAA15 NABP1 NADK NAGK NAMPT NCAM1 NCK1 NCKAP5 NEDD1 NEK1 NEK3 NFE2L2 NFKBIZ NGFR NIBAN1 NLRC5 NMI NOC3L NOD2 NPC2 NPL NPTX2 NRAS NUPR1 OAS1 OAS2 OAS3 OASL OAZ1 OGFOD1 OLFML3 OR7A5 OSBPL11 OSBPL9 OSTM1 OTUD1 P4HA1 PAG1 PAN2 PAPOLA PAQR8 PARP12 PARP14 PARP4 PARP9 PARVG PCBP1 PCDHB4 PCGF5 PCID2 PCNA PCNX4 PCSK6 PDCD10 PDCD6IP PDIA3 PDIA4 PDIA6 PDLIM4 PDPN PDS5A PEX1 PFN1 PGGT1B PHC2 PHF13 PHLDB1 PICALM PIGK PIGU PIK3AP1 PIK3C3 PIM1 PIM3 PIR PLA2G4C PLA2G7 PLAAT3 PLAAT4 PLEK PLEKHF2 PLEKHG4 PLOD2 PLSCR1 PLXND1 PMP22 PNRC1 POLDIP3 POLI POLR3G PPIB PPIF PPP2R1B PPP2R2A PPT1 PRCD PRDX1 PRDX4 PREX1 PRIMA1 PRMT3 PRMT5 PRUNE2 PSAP PSEN1 PSMA3 PSMB1 PSMB2 PSMB3 PSMB6 PSMB8 PSMB9 PSME1 PSME2 PSME4 PSMG2 PSRC1 PSTPIP2 PTGER4 PTGS1 PTPN13 PTPN2 PTPRC PTTG1IP PXDC1 PXK PYGL QDPR RAB10 RAB13 RAB29 RAB40B RAB8A RAB9A RAC2 RAP1A RAP2B RBM5 RBM7 RBMS1 RBX1 RCN1 RELA RER1 REXO2 RFFL RFTN1 RGS1 RIGI RIT1 RMND5A RNASE1 RNASE4 RNASE6 RNF130 RNF149 RNF213 RP2 RPL10 RPL29 RPLP0 RPS6KA1 RRAGC RRM2B RSAD1 RSAD2 RSU1 RTP4 RTRAF RUBCNL RUFY3 RUNX1 RUNX2 RYBP S100A10 S100A11 S100A4 S100A6 S100PBP SALL1 SAMD9 SAMD9L SAMSN1 SAP30 SAR1B SASH3 SAT1 SCIN SCO2 SCPEP1 SEC61B SEMA4C SERF1A SERP1 SERPINA1 SERPINA3 SERPINB1 SERPINB6 SERPING1 SF3B1 SF3B3 SGK1 SGK3 SH3GLB1 SH3KBP1 SH3PXD2B SHISA5 SHMT2 SHROOM4 SIGLEC1 SIGLEC7 SIGLEC8 SKAP2 SLA SLAMF8 SLC11A1 SLC15A4 SLC16A3 SLC22A15 SLC22A23 SLC25A24 SLC25A30 SLC26A9 SLC30A7 SLC31A2 SLC35D2 SLC39A14 SLC44A1 SLC44A3 SLC4A5 SLC5A11 SLC6A15 SLC7A7 SLC9A9 SMAD1 SMCHD1 SMG1 SNX14 SNX19 SNX20 SOAT1 SOCS3 SOCS6 SOD2 SORT1 SOWAHC SP100 SP110 SPATA13 SPATA2 SPATS2L SPG11 SPP1 SPPL2A SPSB1 SPTLC2 SPTSSA SQOR SQSTM1 SRD5A3 SRSF3 SRSF7 SSH2 SSR1 ST8SIA4 STAT1 STAT2 STAT3 STC1 STOM STON2 STX6 SUCLG2 SUGT1 SUMF1 SUN2 SURF4 SYK SYNGR2 SYNRG TAF7 TAGLN2 TAP1 TAP2 TARS1 TCAIM TCF12 TDRD6 TES TEX261 TF TFEC TGFB2 TGFBI TGFBR1 THEMIS2 TIA1 TICAM2 TIFA TIMP1 TIPARP TKT TLL2 TLR1 TLR2 TLR7 TMBIM1 TMCO1 TMED10 TMED5 TMEM106B TMEM140 TMEM248 TMEM33 TMEM45A TMEM52B TMEM59 TMTC2 TMTC4 TNC TNFAIP2 TNFAIP8 TNFRSF10B TNFSF13B TOB1 TPP1 TPST1 TREM2 TRIM22 TRIM5 TRIM69 TSG101 TSPAN5 TTLL7 TUBA1C TUBGCP3 TVP23B TXLNA TXNDC12 TXNDC15 TXNDC5 TYROBP UBE2D1 UBE2I UBE2J1 UBE2L6 UBE2Z UBQLN1 UCP2 UGCG UHRF2 UTP25 UTY VAMP8 VAT1 VCAM1 VEGFA VIM VMP1 VPS13C VSIG4 VWA5A WARS1 WDR33 WDR49 WDR73 WLS WNT5A WWTR1 XAF1 XBP1 YBX3 YPEL4 YY1AP1 ZBTB21 ZBTB38 ZC3H12D ZC3HAV1 ZDHHC11 ZFP36 ZFP36L1 ZFP36L2 ZMAT1 ZMYM4 ZNF107 ZNF253 ZNF267 ZNF367 ZNF410 ZNF468 ZNF488 ZNF506 ZNF518A ZNF599 ZNF614 ZNF708 ZNF717 ZNRF2 ZZZ3

Column: ppat.1002213.s004.xls-Sheet1-Unnamed_10
Genes (507): AAK1 ABCA10 ABCB1 ABCC8 ABCG2 ACTL6B ADAM23 ADCY1 ADGRL1 ADGRL3 ADRB1 ADTRP AFAP1L2 AGAP2 AGO1 AKT3 ALDH5A1 ALDOC AMIGO1 AMPH ANKH ANKRD28 ANKRD30B ANKRD34A ANKRD36B ANKRD9 ANO3 ANP32B APC ARF3 ARHGDIG ARHGEF9 ARPP21 ATCAY ATP10A ATP1A3 ATP2B1 ATP2B2 ATP2B3 ATP6V1G2 ATP8A2 ATRNL1 ATRX AXIN2 B4GALT6 BAZ1A BBLN BCAS1 BCL11A BCL11B BRINP2 C1orf115 CA10 CABLES1 CABP1 CACNA1A CACNA1B CACNA1E CACNA1I CACNA2D3 CACNG3 CADPS CADPS2 CALB1 CALM1 CALM3 CAMK2B CAMK2G CAMK2N2 CAMKV CAP2 CASK CBLN2 CBLN4 CCDC7 CCDC88A CCK CD226 CDC42 CDH18 CDH5 CDK14 CDK5R1 CDK5R2 CELF2 CELF3 CELF4 CELF5 CEP126 CHD5 CHGA CHGB CHN1 CNNM1 CNTN1 CNTN4 CNTNAP2 COX7A1 CPLX1 CPLX2 CPNE4 CREG2 CRYM CSMD1 CSPG5 CTNND2 CUX2 CWC27 CYP46A1 CYYR1 DACH2 DCN DDN DIO2 DIPK1B DIRAS2 DLGAP2 DMTN DNAJC15 DNM1 DOK4 DPP6 DRC11 DYNC1LI2 EDN1 EEF1A1 EIF4B EIF4E EIF5A2 EIF5B ELAVL2 ELAVL4 ELMOD1 ELOVL4 ENC1 EPAS1 EPHA4 EPHA7 ERICH3 ESCO1 ETV1 FABP3 FAM153A FARP1 FAT3 FBXL16 FBXO41 FBXW7 FEZF2 FGF12 FGF13 FLRT2 FOXG1 FOXO4 FOXQ1 FUT1 GABBR1 GABBR2 GABRA1 GABRB3 GABRG2 GAD1 GAD2 GALNT17 GAP43 GDA GDAP1 GJC1 GLB1L3 GLRB GLS GNB5 GNG3 GNPTAB GOLGA8B GPM6A GPR158 GPR176 GPR85 GRIA1 GRIA2 GRIA3 GRIK2 GRIK5 GRM5 GRM7 HBA1 HBA2 HBB HCN1 HIF3A HIPK2 HLF HNRNPA1 HOMER1 HPCA HPCAL4 HS3ST4 HS6ST2 HS6ST3 HTR2A HUWE1 IDS IL17D INA IPCEF1 ITM2A JAG2 JCAD JPH3 JPH4 KALRN KCNAB1 KCNAB2 KCNC4 KCNH7 KCNIP4 KCNJ4 KCNMA1 KCNQ2 KCNQ5 KCNS1 KIAA0513 KIAA1217 KIAA1549L KIF21A KIF21B KIF5A KMT2E KRT222 L1CAM LARP1B LDB2 LEF1 LMO3 LMO4 LNX1 LONRF2 LRATD1 LRFN5 LRP8 LRRC4C LRRN3 LZTS1 MACROH2A1 MAGEE1 MAL2 MAP2 MAP3K9 MAP4 MAP9 MAPK11 MBP MCTP1 MECOM MEF2C MICAL2 MLLT11 MOBP MPHOSPH8 MPPED1 MPPED2 MRAP2 MTUS2 MUC8 MYCBP2 MYH10 MYO1B MYRIP MYT1 MYT1L NAP1L2 NAP1L3 NAP1L5 NAPB NCALD NCDN NDRG2 NDRG4 NEFH NEFL NEFM NEGR1 NELL1 NELL2 NET1 NETO1 NEURL1 NGEF NIPAL2 NMNAT2 NOG NOTCH3 NPTX1 NPY NPY1R NR2F1 NR2F2 NREP NRGN NRN1 NRSN1 NRXN1 NSF NSG1 NSG2 NTN4 NTNG2 NTRK2 NUDT11 OLFM1 OLFM3 OPCML OSBPL10 P2RY14 PACSIN1 PAK1 PAK3 PAK5 PAK6 PAQR6 PARM1 PCDH7 PCLO PCP4L1 PCSK1 PCSK1N PCSK2 PDE4DIP PDP1 PDZD4 PEG3 PGM2L1 PGPEP1 PHYHIP PIK3C3 PITPNM3 PKIA PKP4 PLAAT3 PLCB1 PLEKHA6 PLPPR4 PLXDC1 PPFIA4 PPP3CA PPP3CB PRICKLE1 PRKAR1B PRKCB PRRT1 PRRT2 PRRT3 PRXL2A PSD PTER PTPN5 PTPRG PTPRN2 PTPRT RAB11FIP4 RAB26 RAB3A RAB3IP RAB40B RAB6B RAB9B RAP1GAP RAP1GAP2 RAPGEF4 RAPGEFL1 RAPH1 RASD2 RASGRP1 RASL11B RBBP6 RBFOX1 RBMXL1 RGS4 RGS5 RGS7 RGS7BP RIMS1 RIMS2 RIMS3 RNF182 RNPC3 ROBO2 ROBO4 RORB RPH3A RPL37 RPRML RUNDC3A RUNDC3B RYR2 SAP18 SAV1 SCN2A SCN2B SCN3B SCN8A SEMA3G SEMA6B SET SEZ6L SGSM1 SH3GL2 SH3PXD2A SHANK2 SHISAL1 SLC12A5 SLC16A1 SLC17A7 SLC25A18 SLC25A23 SLC30A10 SLC35F1 SLC39A10 SLC4A4 SLC60A1 SLITRK5 SMIM43 SNAP25 SNAP91 SNCB SNRPN SORBS2 SORCS1 SPOCK2 SPON1 SPRY4 SPTAN1 SRRM1 SRRM4 SRSF8 SST SSTR2 SSX2IP ST6GAL2 ST6GALNAC5 ST8SIA3 STAU2 STEAP2 STMN2 STRBP STX1A STXBP1 SULT4A1 SUSD4 SUSD5 SV2A SV2B SV2C SVOP SYN1 SYN2 SYNGR1 SYNGR3 SYNPO SYNPR SYP SYT1 SYT13 SYT4 TAC1 TAFA1 TAFA2 TAGLN3 TBX3 TEK TESPA1 TGFB3 THY1 TIMP3 TMEM151B TMEM35A TOX TRAK2 TRIM37 TRPC3 TSHZ3 TSPAN13 TSPAN7 TSPOAP1 TSPYL1 TSPYL2 TSR2 TTC9 TTC9B TULP4 UBE3A UNC13A UNC13C UNC5D USP9X VSNL1 VSTM2L WAC WIF1 WNK1 ZBTB25 ZBTB46 ZFR2 ZNF385B ZNF423 ZNF91
